Paper: PMC4080319 (part 1 of 3)
Gene lists read by software from the paper's tables and supplementary files (Rummagene). Names were converted to human gene symbols, whatever the organism studied; row order is not kept.

Column: tp201438x3.xls-De_novo_variants-Gene_refGene
Caption: Click here for additional data file
Genes (39): ABI3BP BMP2K C19orf18 CCDC85A CDKL3 CLYBL DENND1A EIF3G EPAS1 FAM86B2 FCER2 GAP43 GTF3C2 JAK2 KSR2 LYST METTL2B MINDY4 MLLT10 MYEF2 NOL9 NPC1 PCDH15 PHF20 PRPF19 RPL4 RUBCN SCN2A SCYL3 SETD7 SMYD3 SNAPC5 SRSF7 UBR4 UNC79 WIPI1 XRCC5 XRN2 ZNF699

Column: tp201438x4.xls-List_of_genetic_variants-Causal_variants_in_cases
Caption: Click here for additional data file
Genes (1746): AAR2 ABCA1 ABCA12 ABCA4 ABCB4 ABCB5 ABCB6 ABCB8 ABCC10 ABCC2 ABCC6 ABCG8 ABI2 ACACA ACACB ACAD10 ACAD11 ACADS ACADVL ACIN1 ACKR1 ACO1 ACOT4 ACOX1 ACOX3 ACP3 ACSF2 ACSL1 ACSM5 ACTL7A ACTL8 ACTN4 ADA2 ADAM12 ADAM15 ADCY7 ADGB ADGRA3 ADGRB3 ADGRE2 ADGRF3 ADGRG6 ADGRL2 ADH1B ADH4 ADH7 ADI1 ADIPOQ ADORA3 ADPRS ADSL AEN AFAP1L1 AGA AGAP2 AGAP4 AGER AGO3 AGT AGTR1 AIFM3 AK2 AKAP3 AKAP9 AKNA AKR1A1 AKR1C1 AKR1C2 ALB ALDH1B1 ALDH6A1 ALDH9A1 ALDOB ALG10 ALG13 ALOXE3 ALPP ALS2 AMACR AMBRA1 AMPD1 AMY1A AMY1B AMY1C ANAPC2 ANAPC5 ANGPT2 ANGPTL4 ANK3 ANKAR ANKFY1 ANKHD1 ANKHD1-EIF4EBP3 ANKIB1 ANKRD11 ANKRD13A ANKRD24 ANKRD6 ANLN ANO5 ANXA10 ANXA11 ANXA13 AOPEP AOX1 AP2B1 AP3M2 AP4B1 AP4S1 APAF1 APBB1 APOBEC3F APOBEC4 AQP2 AREL1 ARHGAP23 ARHGAP24 ARHGAP35 ARHGAP5 ARHGEF16 ARHGEF17 ARHGEF18 ARHGEF25 ARID1B ARID3B ARK2N ARL13B ARMC1 ARMCX2 ARNT2 ASAH2 ASB17 ASPH ASPM ASRGL1 ASXL2 ATAD3B ATAT1 ATF4 ATG2A ATG2B ATG4D ATL2 ATM ATN1 ATP10D ATP13A2 ATP1A2 ATP1A3 ATP1A4 ATP23 ATP2B4 ATP2C2 ATP5MF-PTCD1 ATP6V1B1 ATP8B3 ATP9B ATR ATRN ATXN7 AURKB AVPR2 AXIN2 BAZ1A BAZ2B BBOX1 BCAM BCAN BCAS3 BCAT1 BCKDHA BCKDHB BCL2L14 BCL6 BCL9L BCS1L BIN2 BIRC6 BKGD BLK BMPR2 BMX BOD1 BOD1L1 BPNT1 BPTF BRAP BRCA1 BRD8 BRF2 BRINP2 BRSK2 BTBD8 BTLA BTN3A2 BTNL8 C18orf32 C18orf54 C1orf74 C21orf58 C2CD2 C2CD3 C2CD5 C5 C6 C7 C9 CABIN1 CABYR CACHD1 CACNA1B CACNA1C CACNA1E CACNA1I CACNA1S CACNA2D2 CACNB3 CAD CALD1 CAMK2B CAMKK1 CAMP CAMSAP3 CAMTA2 CAPN11 CAPN5 CAPNS2 CARD6 CARMIL1 CARNS1 CARS1 CASK CASP12 CASP4 CATSPER1 CBFA2T2 CBLB CBS CBX6 CC2D1A CCDC116 CCDC141 CCDC158 CCDC174 CCDC191 CCDC28B CCDC33 CCDC66 CCDC80 CCL3L1 CCL3L3 CCNDBP1 CCNL1 CCNT1 CCP110 CCPG1 CCSER2 CCT3 CCZ1 CD1A CD1E CD244 CD300LB CD34 CD5 CD52 CD9 CDAN1 CDC14B CDC42BPA CDC45 CDC6 CDCA2 CDH23 CDHR1 CDK4 CDKL5 CDKN2D CEL CENPC CENPK CENPL CENPO CENPT CEP162 CEP164 CEP170B CEP19 CEP250 CEP290 CEP70 CES3 CETN2 CFAP43 CFAP91 CFTR CGAS CGNL1 CHD1L CHD3 CHD5 CHD6 CHML CHRM5 CHRNA3 CHRNB2 CHTF18 CIC CIITA CIP2A CIRSR CIZ1 CLCN2 CLDN11 CLEC18C CLEC2B CLIC4 CLIC5 CLIP4 CLK1 CLPB CLSTN1 CLTCL1 CMA1 CMKLR2 CNGA3 CNGB1 CNKSR2 CNKSR3 CNST CNTN4 CNTNAP3 CNTROB COASY COBL COG1 COG4 COG6 COG8 COIL COL11A1 COL12A1 COL15A1 COL16A1 COL19A1 COL1A1 COL20A1 COL4A2 COL4A3 COL4A6 COL6A2 COL6A3 COL6A5 COL7A1 COL9A3 COLQ COMMD3 COMMD3-BMI1 COMMD8 COQ4 COQ8B CORIN CORO1C COXFA4L2 CPAP CPD CPNE1 CPOX CPSF3 CPT2 CR2 CRACD CRACR2A CREB3 CREM CRIM1 CROCC CROT CRYGD CSDE1 CSF3R CSPG4 CTC1 CTDSP1 CTDSPL CTNND1 CTNND2 CTSB CTSD CTSZ CTTNBP2 CUL7 CUTA CXADR CXCR1 CXCR4 CYP1A1 CYP2B6 CYP2C18 CYP2C8 CYP2D6 CYP4F2 CYP4F3 CYP51A1 DAB2 DARS1 DCAF15 DCBLD1 DCHS1 DCTN3 DDHD2 DDX10 DDX20 DDX24 DDX28 DDX39B DDX47 DDX54 DDX55 DENND11 DENND2B DEPDC5 DEPDC7 DERL1 DGAT1 DGKD DGKH DGLUCY DHCR7 DHFR2 DHPS DHRS12 DHX16 DHX29 DHX34 DHX35 DHX38 DHX57 DHX58 DIAPH3 DIDO1 DIP2A DIS3L DLG4 DLGAP2 DLX4 DMP1 DMPK DMRTA1 DMWD DMXL1 DNAAF10 DNAH14 DNAH2 DNAH3 DNAH7 DNAH9 DNAJC21 DNASE2B DNHD1 DNMBP DNMT3A DOC2A DOCK4 DOCK5 DOCK8 DOK2 DOK6 DPEP2 DPF3 DPPA2 DPYD DRC11 DRD3 DRD5 DROSHA DSC3 DSEL DSG1 DTD1 DTX4 DUSP22 DXO DYNC2H1 DYNLRB2 DYNLT2B DYSF DZIP3 EDAR EEF1A2 EFCAB6 EFCC1 EGFLAM EHBP1 EHBP1L1 EHHADH EHMT1 EHMT2 EIF2S1 EIF3G EIF4G3 ELK1 ELOVL3 ELP3 ELP4 EML2 EML4 ENG ENO3 ENOSF1 ENPP1 ENPP7 EP300 EP400 EPAS1 EPB41L1 EPB41L4A EPB41L5 EPCAM EPG5 EPHA1 EPHA2 EPHA4 EPHA7 EPHX1 EPRS1 EPS15L1 EPS8L2 ERAP1 ERBB2 ERBIN ERCC4 ERCC6 ERMAP ERMN ESRRA ESYT1 ETFBKMT ETS1 ETV4 ETV7 EXO1 EXOC1 EXOC3 EXOC6 EXOSC2 EXOSC8 EYA2 F13A1 F3 F8 FA2H FAAP20 FAM111A FAM117B FAM120A FAM13B FAM153A FAM161A FAM184B FAM193B FAM194C FAM216A FAM219B FAM241A FAM86B2 FANCG FANCM FARP2 FAT3 FBL FBLN2 FBLN5 FBP1 FBXO17 FBXO4 FBXO40 FBXW10 FCN1 FCN2 FCN3 FECH FER1L6 FGD6 FGF10 FGG FHIP1B FHL3 FICD FILIP1 FKBP15 FLII FLNB FLOT2 FMN1 FMNL2 FN1 FNBP1 FNDC3A FOLH1 FOS FOXC1 FOXJ3 FOXK1 FOXRED1 FOXRED2 FRAS1 FREM1 FRK FRMD4A FRYL FSTL4 FTO FUCA1 FXR2 FXYD5 FZD3 FZD6 GAD1 GALNT5 GALT GANAB GANC GAREM2 GAS2L1 GBP5 GC GCNT3 GEMIN2 GEMIN5 GEMIN8 GET4 GFOD2 GGA3 GGT1 GGT7 GIMAP6 GIMAP8 GINS4 GJB1 GJB2 GJB6 GLDC GLG1 GMIP GMPPA GNA13 GNAI3 GNE GNL3 GNPTAB GOLGA3 GON4L GORASP1 GPANK1 GPC4 GPC5 GPD1 GPR135 GPR17 GPR179 GPRC5A GPSM3 GRB7 GRHL1 GRID2IP GRK5 GRK6 GRK7 GRPEL2 GSS GSTA3 GSTK1 GTF2IRD2 GTF3C2 GUCY2F GUSB GXYLT1 GYS2 HACE1 HACL2 HAO1 HAS1 HBD HBP1 HCLS1 HCN3 HDC HDLBP HEATR1 HEATR5A HEBP2 HECTD1 HECTD4 HELZ HELZ2 HERC1 HERC2 HEXD HIP1 HIPK1 HIPK2 HIPK3 HIVEP2 HIVEP3 HKDC1 HMCES HMCN1 HMGXB3 HOMER3 HOOK2 HPS5 HSD3B7 HSH2D HSPA2 HSPA4L HTT IDI2 IER3IP1 IFT140 IGDCC4 IGF2R IGFBP1 IGSF1 IGSF10 IGSF3 IL21R IL23R IL36R IL6R IMPDH2 INHBA INPPL1 INSR INSRR INTS1 IPO8 IQGAP3 IQSEC1 IQUB IRGC IRX5 ISG20 ISOC2 ITGA10 ITGA3 ITGA4 ITGAE ITGB1 ITGB1BP1 ITGB4 ITGB6 ITIH1 ITIH2 JAG2 JAK3 JARID2 JHY JMJD1C JMY JPT1 KALRN KARS1 KAT6B KCNJ18 KCNMA1 KCNQ4 KCNRG KCTD18 KCTD21 KDM3B KDM5B KDR KHK KIAA0586 KIDINS220 KIF13A KIF13B KIF16B KIF17 KIF1B KIF21A KIF26B KIF7 KIR2DL3 KIR2DL4 KIRREL3 KLB KLHDC2 KLHDC4 KLHL1 KLHL14 KLHL17 KLHL25 KLHL27 KLHL42 KLHL8 KLK10 KLK2 KLK4 KLKB1 KRT1 KRT15 KRT16 KRT2 KRT33B KRT4 KRT71 KRT72 KRT73 KRT75 KRT76 KSR1 KSR2 L2HGDH L3MBTL3 LAMA1 LAMB1 LAMB2 LAMB4 LAMP2 LAPTM5 LARP4B LBR LCN2 LEPR LETMD1 LGR4 LIFR LILRA3 LIMK2 LIPC LIPE LMAN2L LMO7 LMOD1 LMTK3 LNPEP LOXHD1 LOXL2 LOXL4 LPA LPIN1 LPO LRBA LRCH3 LRP1 LRP1B LRP2 LRP4 LRP5 LRP6 LRRCC1 LRRFIP1 LRTOMT LSM14A LTK LUM LYST MACF1 MAD1L1 MAGEA10 MAGEA3 MAN2A2 MAN2B1 MAOB MAP1A MAP2 MAP3K4 MAP3K6 MAP4K1 MAP4K5 MAP7 MAP7D3 MAPK7 MARCHF8 MARVELD2 MATN2 MBD1 MBNL1 MBP MCAT MCCC2 MCM5 MCM9 MCPH1 MDC1 MDGA2 MECR MED19 MED23 MEGF10 MEGF8 MEI1 MERTK MFAP2 MFAP3L MGA MGAM MICAL2 MICB MIDEAS MIEF1 MINDY1 MIOS MIP MIS18A MLH1 MLLT10 MMACHC MME MMP1 MMP10 MMP8 MMRN1 MOAP1 MOCOS MOGS MRC1 MROH2B MRPL10 MRPL20 MRPL21 MRPL3 MRPL32 MRPL35 MRPL44 MRPL57 MRPS15 MRPS18C MRPS35 MRPS7 MSH5 MSH6 MSL2 MST1R MTARC1 MTARC2 MTCL1 MTCL2 MTHFD1 MTHFD1L MTHFD2 MTIF2 MTMR11 MTMR4 MUC5B MUSK MVB12A MVD MX2 MYBL2 MYBPC2 MYBPC3 MYCBP2 MYH2 MYH7 MYH7B MYH8 MYH9 MYL1 MYLK3 MYO15A MYO18A MYO18B MYO1A MYO1C MYO3A MYO7A MYO7B MYO9B MYOCD MYOF MYOM2 N4BP2 NAB2 NACAD NASP NAT1 NAT8 NAV3 NBAS NBEA NBEAL1 NBPF11 NBR1 NCAPD3 NCKAP1L NCKIPSD NCOA2 NCOA4 NCOA6 NCOA7 NCOR1 NDFIP2 NDOR1 NDST1 NDUFV3 NECAB2 NECTIN3 NEFM NEIL2 NELL2 NFASC NFKBIZ NFRKB NFS1 NHERF4 NHS NID1 NINL NISCH NKTR NLE1 NLRC4 NLRP3 NLRP7 NLRX1 NMBR NNAT NOL8 NOS1 NOTCH1 NOTCH2 NOTCH4 NOXA1 NPAS2 NPC1 NPEPPS NPHP4 NPHS1 NPR1 NPR3 NR2C2 NR4A1 NRBF2 NRIP1 NSF NTAQ1 NTRK2 NTRK3 NUDCD3 NUDT22 NUMA1 NUP160 NUP188 NUP210 NUP58 NUTM2A NXPH3 OCLN OGFOD1 OPA1 OPLAH ORC1 OSBPL1A OSBPL6 OTC OTOF OTOG OTUD3 OXCT2 OXR1 P4HTM PACC1 PACRGL PADI1 PADI4 PAM PAN3 PAPOLB PAQR7 PARP16 PARPBP PARS2 PBLD PCCB PCDH9 PCDHA4 PCDHB2 PCDHB4 PCK1 PCK2 PCM1 PCSK5 PCSK7 PCSK9 PDCD11 PDCD6IP PDCL3 PDE4A PDE8A PDIA4 PDILT PDLIM5 PDPR PDSS2 PDZD2 PDZD9 PDZRN4 PEAK1 PEG3 PER2 PES1 PET100 PFKM PFKP PGAM5 PGAP1 PGF PHACTR1 PHACTR3 PHC3 PHLDA3 PHLDB3 PIAS4 PIGO PIK3R3 PIKFYVE PIMREG PIP5K1C PITPNM3 PIWIL3 PKD1 PKLR PKNOX1 PKP2 PKP4 PLA2G4C PLA2G4D PLA2R1 PLAGL1 PLB1 PLBD1 PLCB2 PLCB4 PLCH2 PLD1 PLD2 PLEC PLEKHA4 PLEKHA5 PLEKHA6 PLEKHB2 PLEKHG4 PLEKHG4B PLEKHH3 PLIN4 PLOD2 PLPP1 PLXNA2 PLXNB1 PMM2 PNMT PNPLA8 POLE2 POLG POLI POLQ POLR2A POLR3B POM121C POTEE POTEF POU2F1 POU2F2 PPIC PPIF PPIP5K1 PPL PPP1R3A PPP3R2 PPP6R2 PPWD1 PRAM1 PRDM1 PRDM14 PRDM2 PRDM5 PREPL PRF1 PRKAG2 PRKAG3 PRKCQ PRKD3 PRMT2IP PRMT7 PRR5L PRRC1 PRRC2A PRRC2B PRRT4 PRSS1 PRSS21 PRSS3 PRTFDC1 PSAP PSKH2 PSMB8 PSMD1 PSMG1 PSPH PTBP1 PTCD1 PTCH2 PTCHD3 PTEN PTGES2 PTH PTMS PTPN13 PTPN22 PTPN3 PTPN4 PTPRK PTPRM PTPRN PTPRR PTPRZ1 PTTG1IP PTTG2 PXDNL PYGB PYGL PYGM PZP QSER1 QSOX2 RAB11FIP2 RAB26 RAB3GAP2 RAD52 RAD54B RAD54L RAET1G RAG1 RALGAPA2 RALGPS2 RANBP17 RANBP2 RAPGEF3 RASA2 RASA4 RASA4B RASAL1 RASEF RASSF6 RAX2 RB1 RBBP8 RBFOX2 RBM14 RBM19 RBM23 RBM28 RBP3 RBP5 RCBTB1 RECK RECQL5 REEP4 REG3A RELN RET RETSAT REV3L RFT1 RGP1 RGPD3 RGPD4 RGPD5 RGPD8 RHBDF2 RHD RHNO1 RHO RHOBTB2 RHPN1 RILP RIMS4 RIOX2 RIPK3 RLF RNASE2 RNASE3 RNASEL RNF111 RNF169 RNF213 ROBO2 ROBO3 ROBO4 ROPN1L ROR1 RPAP1 RPF1 RPL10 RPL10L RPL17-C18orf32 RPL3L RPUSD3 RSPH10B2 RTKN2 RTTN RUBCN RUBCNL RXRA RYR2 RYR3 S100A3 S1PR3 SAA2 SACS SAMD4A SAPCD1 SASH1 SAXO4 SCAMP2 SCARF2 SCLY SCN10A SCN2A SCN5A SCNN1A SCNN1B SCRN2 SCTR SCUBE2 SCUBE3 SDE2 SDK2 SEC14L1 SEC16B SEC24A SEC24C SEC24D SEC31B SEL1L SELENBP1 SELP SEMA4F SEMA6A SEMA6D SEPTIN9 SERPINA1 SERPINB2 SERPINB4 SERPINB8 SERPINE2 SETD5 SFI1 SFT2D2 SFTPD SFXN1 SGCZ SGO1 SGSM3 SH2D5 SH3BGRL3 SHBG SHROOM3 SHTN1 SIGLEC10 SIM1 SIPA1 SIPA1L1 SIRT4 SIX6 SLA2 SLC10A2 SLC12A3 SLC15A1 SLC17A2 SLC19A1 SLC25A31 SLC26A2 SLC26A6 SLC27A6 SLC30A9 SLC33A1 SLC35B1 SLC38A12 SLC38A2 SLC3A1 SLC43A1 SLC44A2 SLC6A12 SLC7A2 SLC7A8 SLC8A3 SLC9B2 SLF1 SLF2 SLIT2 SLITRK3 SLX4 SMAD7 SMARCC1 SMC1B SMC2 SMG7 SMTNL2 SNAP23 SNAPC4 SNCAIP SNF8 SNRNP200 SNU13 SNUPN SNX17 SNX4 SNX9 SORBS2 SORBS3 SORL1 SPAG8 SPATA31D1 SPATA4 SPATS2 SPATS2L SPDL1 SPECC1 SPEF2 SPEN SPG11 SPG7 SPMAP2 SPOCK3 SPPL3 SPTA1 SPTAN1 SPTB SPTBN1 SPTBN4 SRBD1 SRCAP SRFBP1 SRP54 SRPK2 SRSF11 SRSF7 SRXN1 SSH3 SSX1 ST6GALNAC1 STAB2 STAG3 STAM2 STARD13 STC2 STIL STIP1 STK16 STK3 STK32B STRIP2 STX17 STX2 STXBP2 STYXL1 SUCLG2 SUGT1 SULT1A1 SULT1C2 SULT2A1 SUN2 SUOX SURF1 SUSD1 SVIL SVOPL SYDE2 SYNGAP1 SYNJ2 SYNRG SYT11 SYT16 SYT7 TAF13 TAF9 TARS1 TASOR2 TBC1D21 TBC1D24 TBC1D3 TBC1D3F TBC1D4 TBC1D5 TBCCD1 TBX20 TBX3 TC2N TCERG1L TCHH TCN1 TCOF1 TCP11L2 TCTA TCTN2 TDO2 TDRD3 TDRD6 TECPR2 TEDC2 TEK TENM2 TENM3 TESK1 TESPA1 TEX14 TEX35 TFAP2A TFRC THNSL2 THSD7A TICRR TIGD5 TIMCC TIMELESS TJP3 TLCD3A TLE1 TLE2 TLE5 TLL1 TLN1 TLN2 TLR1 TLR4 TM7SF3 TMC5 TMEM108 TMEM131 TMEM131L TMEM170A TMEM253 TMEM259 TMPRSS6 TNFAIP1 TNFAIP3 TNFRSF21 TNNC1 TNNI3K TNRC6A TNS1 TNS3 TNXB TOE1 TOM1L2 TOMM34 TONSL TOP1MT TOP6BL TOPAZ1 TOR1AIP2 TP53BP2 TPST1 TPTE TRAK1 TRAP1 TRAPPC10 TRAPPC12 TRERF1 TRIB2 TRIM2 TRIM73 TRIM74 TRIO TRIP10 TRMT1L TRMT44 TRNT1 TRO TROAP TRPM1 TRPS1 TRRAP TSC2 TSHR TSHZ2 TSNAXIP1 TSPOAP1 TSTD2 TTBK2 TTC14 TTC21B TTC28 TTC33 TTC7A TTC8 TTK TTLL5 TTLL6 TUBA8 TUBB8 TYW1 UAP1 UBA6 UBA7 UBAP2L UBE3B UBE3D UBN1 UBR4 UCP3 UEVLD UGT1A1 UGT1A10 UGT1A4 UIMC1 ULBP1 ULK3 UNC13B UNC5C UNC79 UNC80 UPF3B UQCRC1 URB1 URGCP UROC1 USF3 USP17L2 USP24 USP25 USP26 USP32 USP38 USP40 USP43 USP49 USP5 USP50 USP8 USPL1 UVSSA VDR VNN2 VPS13B VPS16 VPS41 VSIG4 VSIR VWA7 VWF WASHC2A WASHC2C WBP1 WDFY1 WDR41 WDR6 WDR87 WIPI1 WIPI2 WNK3 WRN WWP1 XAB2 XAF1 XDH XIRP1 XK XRCC2 XRN2 XYLT1 YIF1A YJU2 YY1AP1 ZBTB10 ZBTB8A ZC3H13 ZC3HAV1L ZCCHC14 ZCRB1 ZDHHC14 ZFHX4 ZFP14 ZFYVE19 ZFYVE9 ZGRF1 ZNF106 ZNF121 ZNF135 ZNF142 ZNF155 ZNF20 ZNF23 ZNF234 ZNF235 ZNF254 ZNF277 ZNF281 ZNF300 ZNF318 ZNF322 ZNF33B ZNF354C ZNF382 ZNF41 ZNF415 ZNF417 ZNF418 ZNF429 ZNF433 ZNF439 ZNF44 ZNF454 ZNF471 ZNF491 ZNF493 ZNF506 ZNF532 ZNF534 ZNF536 ZNF546 ZNF556 ZNF557 ZNF57 ZNF586 ZNF610 ZNF611 ZNF665 ZNF676 ZNF681 ZNF684 ZNF687 ZNF699 ZNF701 ZNF708 ZNF732 ZNF77 ZNF777 ZNF8 ZNF821 ZNF83 ZNF85 ZNF93 ZNG1A ZNRF3 ZP4 ZSCAN12 ZSCAN20 ZSCAN32 ZXDC ZYG11A ZZEF1

Column: tp201438x4.xls-List_of_genetic_variants-Causal_variants_in_control_parents_with_BAP
Caption: Click here for additional data file
Genes (1047): AAR2 ABCA1 ABCA4 ABCA6 ABCB4 ABCG8 ACACB ACAD10 ACAD11 ACADVL ACIN1 ACOX3 ACOXL ACP3 ACSL1 ACTBL2 ACTL6A ACTL7A ACTL8 ACTN4 ADA2 ADAM12 ADAM15 ADAM22 ADAMTS17 ADAMTSL4 ADD3 ADGB ADGRA3 ADGRE2 ADH1B ADIPOQ ADSL AFAP1L1 AGAP2 AGAP4 AGER AGO3 AGTR1 AGXT2 AKAP3 AKNA AKR1A1 AKR1C1 ALB ALDH1B1 ALDH1L2 ALDH5A1 ALDH6A1 ALDH9A1 ALG10 ALS2 AMACR AMBRA1 AMPD1 ANAPC5 ANGPTL4 ANK1 ANK3 ANKHD1 ANKHD1-EIF4EBP3 ANKIB1 ANKRD11 ANO5 AP2B1 AP4B1 APBB1 APOA1 APOBEC1 APOBEC3F AQP2 AREL1 ARHGAP23 ARHGAP35 ARHGEF10 ARHGEF16 ARHGEF17 ARID1B ARID3B ARID4A ARID5B ARL13B ARL8A ASAH2 ASB17 ASPM ATAD3B ATF4 ATG2A ATG4D ATN1 ATP1A2 ATP1A4 ATP2C2 ATP5MF-PTCD1 ATP9B ATRN AURKB AZI2 BAG4 BAZ2B BCAR3 BCKDHB BCL6 BCS1L BIRC6 BLTP1 BNC2 BOD1 BORA BPNT1 BPTF BRCA1 BTNL8 C18orf54 C5orf22 C7 C8A C8B C9 CA2 CABIN1 CACNA1B CACNA1C CACNA1E CACNA1I CACNA1S CACNA2D2 CAMK2B CAMK2G CAMTA2 CAPN2 CAPN5 CAPNS2 CARNS1 CASP12 CATSPER1 CBFA2T2 CBS CBX6 CCDC170 CCDC93 CCL3L1 CCL3L3 CCNL1 CD1E CD300LB CD9 CDAN1 CDC42BPA CDC45 CDC6 CDCP1 CDH11 CDH23 CDH24 CDK20 CDK5RAP2 CDKAL1 CDS2 CEL CENPL CENPT CEP162 CEP164 CEP250 CEP295 CETN2 CFTR CGNL1 CHD1L CHD5 CHD6 CHML CHPF CHRNA9 CHRNB2 CHRND CHRNG CIC CIRSR CISD2 CKMT2 CLEC18C CLK4 CLSTN1 CLTCL1 CMKLR2 CNGB1 CNKSR2 CNKSR3 CNST COA3 COBL COG1 COG5 COIL COL11A1 COL13A1 COL1A1 COL5A2 COL6A3 COL6A5 COLQ COMMD8 CORIN CPD CPN1 CPNE1 CPOX CPSF3 CPT2 CPXM1 CRACR2A CRIM1 CROCC CRYBA2 CSDE1 CSMD1 CSPG4 CTDSP1 CTNNA3 CTNND1 CTNND2 CTSB CTSD CTTNBP2 CUL7 CUTA CXADR CXCR4 CYB5A CYP1A1 CYP2C18 CYP2C8 CYP2C9 CYP2D6 CYP3A5 CYP4F2 CYP4F3 DAB2 DCAF15 DCBLD1 DCTN3 DDX20 DDX24 DDX39B DDX54 DDX55 DENND11 DENND2B DENND5B DET1 DGAT1 DGKG DGKH DGLUCY DHCR7 DHFR2 DHX16 DHX29 DHX34 DHX35 DHX38 DHX57 DIAPH3 DIDO1 DIP2B DIS3L DLG4 DLGAP2 DMP1 DMRTA1 DMWD DMXL1 DNAAF10 DNAH14 DNAH2 DNAH3 DNAH7 DNAH9 DNAJA3 DNAJC13 DNAJC5B DNMBP DNMT3A DOC2A DOK6 DPF3 DPYD DRD5 DSC3 DSP DTD1 DYNC1H1 DYNC1LI1 DYNC2H1 EDAR EEF1A2 EFCC1 EHMT1 EHMT2 EIF2S1 EIF3J EIF4G3 ELK1 ELP4 EML2 ENPP2 ENPP7 ENTREP3 EP300 EPB41L4A EPG5 EPHA2 EPHX1 EPRS1 EPS15 EPS8L2 ERAP1 ERBIN ERCC4 ERCC6 ERO1B ESRRA ETV2 EXOC1 EXOC3 EXOC6 EXOC8 EXOSC2 EYA2 F3 FA2H FAM120A FAM13B FAM153A FAM86B2 FANCG FANCI FANCM FARP1 FARP2 FASTKD5 FAT3 FBL FBLN2 FBP1 FBXO38 FBXO4 FCN1 FCN2 FCN3 FCRL3 FDFT1 FHIP1B FHL3 FIGN FIGNL1 FKBP15 FLNB FLOT2 FMN1 FMNL2 FNBP1 FNIP1 FOLH1 FOS FOXC1 FOXK1 FOXRED1 FOXRED2 FREM1 FRMD4A FSTL1 FSTL4 FTO FXR2 FZD6 GAD1 GALNT5 GALT GANC GAREM2 GAS2L1 GBP5 GDNF GEMIN2 GEMIN5 GET4 GFOD2 GGA3 GJB1 GJB6 GLB1L GLI3 GMPPA GNLY GNPAT GOLGA3 GORASP1 GPANK1 GPC5 GPR179 GPR78 GPRC5A GPSM3 GRB7 GRIA1 GRK7 GRM8 GRPEL2 GTF2I GTF2IRD2 GUCY2F GUF1 GUSB GXYLT1 GYG1 HACE1 HADH HADHA HAS1 HBP1 HCLS1 HCN3 HDLBP HEATR5A HECTD4 HERC1 HERC2 HIP1R HKDC1 HMGXB3 HMOX2 HOMER3 HOXB2 HOXB9 HSD3B7 HSH2D HTT IDI2 IFRD1 IFT140 IFT172 IGDCC4 IGF2R IGFBP1 IGSF3 IL21R IL23R IL36R IL6R ILK INHBA INPPL1 INSR INTS1 IPO8 IREB2 ISOC2 ITGAE ITGAM ITGAX ITGB1BP1 ITIH1 ITIH2 ITK ITLN1 ITPR3 JAK3 JARID2 JMJD1C JMY JPT1 KANK1 KAT2B KCNJ18 KCNQ4 KCTD16 KCTD18 KDM5B KDSR KIAA0586 KIDINS220 KIF13B KIF16B KIF21A KIF4B KIF7 KIR2DL4 KLF1 KLHL14 KLHL17 KLHL27 KLHL42 KLHL8 KLK4 KLK7 KLKB1 KRT2 KRT20 KRT33A KRT33B KRT71 KRT76 KSR1 KYNU L2HGDH LAMA1 LAMB2 LAMB3 LAMB4 LARS1 LBR LIPC LMOD1 LMTK3 LNPEP LONRF1 LOXHD1 LRP1 LRP12 LRP1B LRP2 LRP4 LRP5 LRP6 LRRFIP1 LRRK2 LRTOMT LSM14A LUM LY6K LYST MACF1 MAD1L1 MAD2L1BP MAGEA10 MAGEA3 MAGEA9 MAML3 MAN2B1 MAOB MAP2 MAP3K4 MAP4 MAP4K5 MARCHF8 MASP2 MASTL MBD3L2 MBNL1 MBP MEAK7 MECR MED19 MED23 MEGF8 MFAP3L MIA2 MICAL2 MIDEAS MIEF1 MIOS MIP MKRN1 MMACHC MME MMP1 MMP8 MMS22L MOAP1 MPHOSPH9 MRPL20 MRPL21 MRPL9 MRPS35 MSH5 MST1R MSTN MTARC2 MTIF2 MTMR11 MTMR4 MUC5B MVD MX2 MXRA5 MYBL2 MYBPC2 MYBPC3 MYCBP2 MYH13 MYH2 MYH6 MYH7 MYH7B MYH8 MYLK3 MYO1A MYO1C MYO1E MYO7B MYOCD MYOF MYOM2 NAT1 NAT8 NBAS NBEAL1 NBEAL2 NBPF11 NCKAP1L NCOA2 NCOA4 NCOA6 NCOR1 NDOR1 NDST1 NDUFV3 NEDD9 NEFM NEIL2 NFASC NFS1 NHS NIF3L1 NIN NINL NISCH NKTR NLE1 NLRP7 NMBR NME8 NNAT NOD2 NOP14 NOS1 NOS2 NOXA1 NPAS2 NPBWR1 NPEPPS NPHP4 NPHS1 NPR1 NR3C1 NR4A1 NRBF2 NSF NT5C3A NTAQ1 NTRK3 NUDT22 NUMA1 NUP160 NUP188 NUP210 NUP58 NUP98 OBSL1 OCLN ODAM OGFOD1 OLFM3 OLFM4 OPA1 OPTC OSBPL1A OTC OTOF OTOG OTUD3 OXCT2 P2RX5 PACRGL PAM PAPOLB PAPPA PARS2 PBLD PCDHB2 PCDHB4 PCDHGA12 PCK1 PCK2 PCSK7 PDILT PDLIM5 PDLIM7 PDPR PDZD2 PDZD9 PEG3 PER2 PET100 PGAM5 PGF PHACTR1 PHAF1 PHC3 PHLDB3 PIGO PIWIL3 PKD1 PKD2L1 PKP4 PLAGL1 PLCB4 PLCE1 PLEKHA5 PLEKHA7 PLIN3 PLIN4 PLS1 PLXNA2 PNMT PNPLA8 POLE POLL POLR3B POM121C POTEE POTEF POU2F1 POU2F2 PPWD1 PRDM1 PRDM2 PREB PREPL PRKAG2 PRKD3 PRMT7 PRRT4 PRSS1 PRSS3 PRTG PSMB9 PSMD1 PSPH PTBP1 PTCD1 PTCH1 PTCH2 PTCHD3 PTF1A PTGES2 PTMS PTPN13 PTPN18 PTPN4 PTPRK PTPRM PTPRZ1 PTTG1IP PXDNL PYGB PYGM QSOX2 RAB11FIP2 RABL2B RAET1G RAI14 RANBP17 RAP1GAP2 RASA2 RASAL1 RASEF RB1 RBFOX2 RBM14 RBM19 RBP3 REEP4 REG3A RETSAT RFC2 RFX2 RGP1 RGPD3 RGPD4 RGPD5 RGPD8 RHBDF2 RHD RHNO1 RHOBTB2 RIMS4 RIOX2 RLF RNASE2 RNASEL RNF169 RNF213 ROR1 RP1 RPAP1 RPE65 RPF1 RPL10 RPL10L RPL3L RPP21 RPRD2 RPUSD3 RSF1 RSPH10B2 RUBCN RUBCNL RYR2 SAMD4A SCAMP2 SCN10A SCNN1A SCNN1B SCUBE2 SDHC SDK1 SDK2 SEC14L1 SEC14L2 SEC24D SELENBP1 SEMA6D SEMG2 SERAC1 SERPINB4 SERPINB8 SETX SFI1 SFXN1 SGSM3 SH2D5 SH3BP1 SHROOM3 SIRT4 SIX6 SLA2 SLC10A2 SLC12A3 SLC15A1 SLC18A1 SLC25A23 SLC26A2 SLC33A1 SLC35B1 SLC39A11 SLC3A1 SLC7A2 SLC8A3 SLF1 SLX4 SMAD7 SMARCC1 SMC2 SMG7 SMTNL2 SNRNP200 SNUPN SNX17 SNX4 SORT1 SPATA31D1 SPATC1 SPATS2 SPECC1 SPHKAP SPPL3 SPRING1 SPTA1 SPTAN1 SPTBN4 SRCAP SRFBP1 SRPK2 SRPRA SRSF11 SSH1 SSH2 SSH3 SSR3 SSX1 STAG3 STIL STIM1 STIP1 STK11IP STK3 STX17 SULT1A1 SV2B SVOPL SYNGAP1 SYT11 SYT16 TAF15 TAF1B TARS1 TASOR2 TBC1D21 TBC1D24 TBC1D3 TBC1D3F TBC1D4 TBC1D8B TBCCD1 TBX20 TCF25 TCN1 TDO2 TDRD6 TEAD1 TEK TENM2 TENM3 TESK1 TEX14 TEX35 TFEB TFRC TICRR TIMM44 TJP3 TLE1 TLN1 TLR4 TMCC2 TMEM253 TMPRSS6 TNC TNFAIP1 TNFAIP3 TNFRSF21 TNRC6A TNXB TOE1 TOGARAM1 TPTE TRAK1 TRAP1 TRAPPC6A TRIM2 TRIM22 TRIM39-RPP21 TRIM73 TRIM74 TRIO TRMT11 TRMT1L TRMT44 TRNT1 TROAP TRPM7 TRRAP TSHR TSTD2 TTBK2 TTC14 TTC3 TTLL6 TUBB8 TYW1 UAP1 UBA7 UBAC1 UBE3D UBN1 UBR4 UEVLD UNC79 UNC80 UPK1B UQCRC1 URB1 UROC1 USP13 USP17L2 USP24 USP32 USP38 USP49 USP50 USP8 USPL1 UVSSA VCAN VDR VIRMA VPS13C VPS16 VWF WASHC2A WASHC2C WDFY1 WDR5B WDR87 XAB2 XAF1 XDH XK XRCC1 XRCC2 XRN2 ZC3H13 ZDHHC14 ZFHX3 ZFYVE26 ZFYVE9 ZGRF1 ZNF121 ZNF142 ZNF23 ZNF281 ZNF318 ZNF347 ZNF354C ZNF408 ZNF41 ZNF415 ZNF417 ZNF429 ZNF433 ZNF454 ZNF471 ZNF493 ZNF506 ZNF510 ZNF532 ZNF546 ZNF556 ZNF586 ZNF610 ZNF611 ZNF665 ZNF77 ZNF773 ZNF778 ZNF85 ZNG1A ZNRF3 ZSCAN20 ZSCAN32 ZXDB ZYG11A
